Source: Rummagene, which extracts columns of genes from supplementary tables. Genes are given as human symbols even where the study used another organism, and not in the table's order.

Genes (22): AGL, ALDOA, ENO3, EPM2A, G6PC1, GAA, GBE1, GYG1, GYS1, GYS2, LAMP2, NHLRC1, PFKM, PGAM2, PHKA1, PHKA2, PHKB, PHKG2, PYGL, PYGM, SLC2A2, SLC37A4
Column: v1.xml-Table_1-Gene

Paper: PMC6050127
